Source: Rummagene, which extracts columns of genes from supplementary tables. Genes are given as human symbols even where the study used another organism, and not in the table's order.

Genes (7): CSF2 EGF IL1B IL4 KDM1A PRDM1 TNF
Column: ijms-22-04295.nxml--Upstream_Regulator
Caption: top ten upstream regulators whose activity changed in a significant manner are listed in **Table 6**  Comparison analysis of upstream regulators predicted activated or inhibited based on z-score values (−2 ≤ z-score ≥ 2)methylprednisolonelipopolysaccharideTNFIL4β-estradiolKDM1APRDM1IL1BCSF2EGF

Paper: PMC8122612
